Paper: PMC11763779
Gene lists read by software from the paper's tables and supplementary files (Rummagene). Names were converted to human gene symbols, whatever the organism studied; row order is not kept.

Column: biomolecules-15-00076.nxml-Table_2-Target
Genes (17): ATF3 ATF4 DDIT3 DNAJB1 HERPUD1 HSPA1A HSPA1B HSPA1L HSPA5 HSPA6 IL10 IL13 IL2 IL22 IL4 IL5 IL6
